Paper: PMC7131892 (part 84 of 222)
Gene lists read by software from the paper's tables and supplementary files (Rummagene). Names were converted to human gene symbols, whatever the organism studied; row order is not kept.

Column: NIHMS1554664-supplement-Sup_DataSet_4.xlsx-GO_ASD_FB-Unnamed_258
Genes (11): BDH1, C9orf72, CUL4A, GABRG3, JMJD1C, NEUROD1, RAP1GDS1, SETD2, SLC37A4, SYT15, TUT4

Column: NIHMS1554664-supplement-Sup_DataSet_4.xlsx-GO_ASD_FB-Unnamed_259
Genes (11): BNIP2, CLOCK, COX7A1, EGF, EN1, ID4, IST1, SLC61A1, SURF6, THBS1, UQCC3

Column: NIHMS1554664-supplement-Sup_DataSet_4.xlsx-GO_ASD_FB-Unnamed_260
Genes (11): BBS5, CEBPB, CLCA2, DZIP1, FDXR, REXO4, RGS3, SKA2, SLC25A18, TECPR1, TPM1

Column: NIHMS1554664-supplement-Sup_DataSet_4.xlsx-GO_ASD_FB-Unnamed_261
Genes (11): B4GALNT1, BBS4, C2CD4B, CSDC2, GIT2, MSX1, RPL7A, RXFP3, SLC25A21, SLC25A45, SLC5A6

Column: NIHMS1554664-supplement-Sup_DataSet_4.xlsx-GO_ASD_FB-Unnamed_262
Genes (11): ARNT2, FZD5, GRTP1, HOXB4, MTG1, NKD1, SLC25A10, SLC25A34, SLC3A1, SYT3, TSGA10

Column: NIHMS1554664-supplement-Sup_DataSet_4.xlsx-GO_ASD_FB-Unnamed_263
Genes (11): BNIP2, COPS3, FBXL7, HIPK1, MYCBPAP, NUP62, OMA1, PDCD11, PLA2G12B, RARG, SERINC4

Column: NIHMS1554664-supplement-Sup_DataSet_4.xlsx-GO_ASD_FB-Unnamed_264
Genes (11): BRIP1, CELF1, CHEK2, CLCNKB, CPNE1, IQGAP1, KAT5, MRPL55, POGLUT1, PRKG2, SMAD4

Column: NIHMS1554664-supplement-Sup_DataSet_4.xlsx-GO_ASD_FB-Unnamed_265
Genes (11): ARHGAP17, ATM, IHH, KNTC1, MAIP1, MTTP, PLA2G4B, RELA, SLC22A10, SLC39A3, WDR33

Column: NIHMS1554664-supplement-Sup_DataSet_4.xlsx-GO_ASD_FB-Unnamed_266
Genes (11): CPSF7, EOMES, EPHA2, HES3, MRPS18C, ODF2, PDPK1, POU3F2, SLC52A2, SLCO1C1, TWF2

Column: NIHMS1554664-supplement-Sup_DataSet_4.xlsx-GO_ASD_FB-Unnamed_267
Genes (10): CD34, COX18, DHX37, PLK4, SEPTIN9, SLC2A8, SLC38A4, SLC51B, TGFBR2, TOM1L1

Column: NIHMS1554664-supplement-Sup_DataSet_4.xlsx-GO_ASD_FB-Unnamed_268
Genes (11): BRMS1, CDCA2, CTSV, DOC2B, GABRA5, MTHFD2L, NKX6-1, NOCT, SGSM2, SLC38A6, WDTC1

Column: NIHMS1554664-supplement-Sup_DataSet_4.xlsx-GO_ASD_FB-Unnamed_269
Genes (10): BCAS3, BCL10, CTBP2, DMRT1, SENP2, SEPTIN5, SLC12A6, SLC36A3, SLC9B2, SRFBP1

Column: NIHMS1554664-supplement-Sup_DataSet_4.xlsx-GO_ASD_FB-Unnamed_270
Genes (10): ARHGDIA, BICD1, CCN1, EVI2B, IFT122, MED16, NDUFAF2, SLC27A2, SLC36A2, SPAG8

Column: NIHMS1554664-supplement-Sup_DataSet_4.xlsx-GO_ASD_FB-Unnamed_271
Genes (10): CLCNKA, GEMIN6, KLHDC8B, KNL1, NCOA2, NDUFS4, PRKACB, SMAD2, SPRY1, TBCD

Column: NIHMS1554664-supplement-Sup_DataSet_4.xlsx-GO_ASD_FB-Unnamed_272
Genes (10): GABRD, GRPEL2, INTU, KIF18B, LMO4, NCOR1, PAN3, PAQR5, RPTOR, RUVBL1

Column: NIHMS1554664-supplement-Sup_DataSet_4.xlsx-GO_ASD_FB-Unnamed_273
Genes (10): BAIAP2, BCL2L10, CLCN1, DNMT3L, G6PC3, GPR161, PITX2, SAPCD2, SRSF12, UQCRQ

Column: NIHMS1554664-supplement-Sup_DataSet_4.xlsx-GO_ASD_FB-Unnamed_274
Genes (10): APP, ARNT, BRDT, COX6C, GPHRB, HAND2, HEATR3, PPP1CC, PRELID3A, ZNF366

Column: NIHMS1554664-supplement-Sup_DataSet_4.xlsx-GO_ASD_FB-Unnamed_275
Genes (10): ACTR1A, CALR, HHIP, LRRIQ4, MTERF3, SAE1, SEPTIN10, SLC13A5, SLC25A32, VASH2

Column: NIHMS1554664-supplement-Sup_DataSet_4.xlsx-GO_ASD_FB-Unnamed_276
Genes (10): CITED2, GATA2, KATNA1, MALSU1, MNS1, NLRP12, SLC16A3, SLC39A1, SLC4A5, TMEM65

Column: NIHMS1554664-supplement-Sup_DataSet_4.xlsx-GO_ASD_FB-Unnamed_277
Genes (10): BMPR1B, CIITA, CLDN4, EVI5L, FGF3, LETM2, MRPL10, TBXT, TTYH2, WNT9A

Column: NIHMS1554664-supplement-Sup_DataSet_4.xlsx-GO_ASD_FB-Unnamed_278
Genes (10): ARHGEF19, ETNK2, GPR15LG, NDUFB6, PDE5A, RRP1B, SLC6A9, TBX20, TNFRSF11A, ZFPM1

Column: NIHMS1554664-supplement-Sup_DataSet_4.xlsx-GO_ASD_FB-Unnamed_279
Genes (10): ADAR, BCL10, CACNA1A, DLX1, ETV6, HCLS1, PIK3R4, SLC22A25, SP8, STOML2

Column: NIHMS1554664-supplement-Sup_DataSet_4.xlsx-GO_ASD_FB-Unnamed_280
Genes (10): AZIN2, BEST4, BLM, LGR5, MICU2, NRIP1, SENP3, SHH, SLC6A17, UBR3

Column: NIHMS1554664-supplement-Sup_DataSet_4.xlsx-GO_ASD_FB-Unnamed_281
Genes (10): ATP1B1, ATP5F1C, METTL23, MPC2, RPL26, RPL7L1, SLC25A29, SOX17, SVIL, SYCP3

Column: NIHMS1554664-supplement-Sup_DataSet_4.xlsx-GO_ASD_FB-Unnamed_282
Genes (10): GHITM, LRRC8B, NOL9, RGS5, RUVBL2, TARBP2, TBC1D32, UNCX, UVRAG, XPR1

Column: NIHMS1554664-supplement-Sup_DataSet_4.xlsx-GO_ASD_FB-Unnamed_283
Genes (10): ATP8B2, DHH, DLL1, PMPCA, RGS16, RSPO3, SLC22A4, TFB2M, TTC8, ZNF703

Column: NIHMS1554664-supplement-Sup_DataSet_4.xlsx-GO_ASD_FB-Unnamed_284
Genes (10): ABCG8, BRCA2, CDX2, GNA12, NDUFB8, SLC22A5, SYCP1, TOB2, TOR1AIP1, WDR43

Column: NIHMS1554664-supplement-Sup_DataSet_4.xlsx-GO_ASD_FB-Unnamed_285
Genes (10): ARF1, COX11, DIAPH3, FAF1, FERD3L, GNL3, OTX2, SFXN5, SLC22A24, SMC5

Column: NIHMS1554664-supplement-Sup_DataSet_4.xlsx-GO_ASD_FB-Unnamed_286
Genes (10): ABCE1, DPCD, EGFR, ETAA1, GAS2L1, LDHD, POU3F3, SLC20A1, SLC22A12, SSTR1

Column: NIHMS1554664-supplement-Sup_DataSet_4.xlsx-GO_ASD_FB-Unnamed_287
Genes (10): CLPX, FRS2, LSM6, NCAPG2, SLC22A6, SLC4A10, SP1, SPOUT1, STXBP5L, TSSK4

Column: NIHMS1554664-supplement-Sup_DataSet_4.xlsx-GO_ASD_FB-Unnamed_288
Genes (10): ABCA12, BBS4, CCT8L2, CENPW, DGKQ, GINS4, MESP1, MRPL16, PRAME, UTP15

Column: NIHMS1554664-supplement-Sup_DataSet_4.xlsx-GO_ASD_FB-Unnamed_289
Genes (10): ABHD2, COXFA4L3, DCTN1, GREM1, NSA2, OSBPL10, PRDM14, RXRA, SLC34A3, TBCK

Column: NIHMS1554664-supplement-Sup_DataSet_4.xlsx-GO_ASD_FB-Unnamed_290
Genes (10): AKR1C4, CRB2, DUSP18, PARN, PPARA, RPS14, SFRP2, SLC25A38, SMAD3, TAS2R13

Column: NIHMS1554664-supplement-Sup_DataSet_4.xlsx-GO_ASD_FB-Unnamed_291
Genes (10): DPEP3, NKX3-1, NOTCH1, NUP62, PHB1, RASA1, SAMTOR, SLC22A14, SLCO6A1, TEAD1

Column: NIHMS1554664-supplement-Sup_DataSet_4.xlsx-GO_ASD_FB-Unnamed_292
Genes (9): ARHGAP26, ARL6IP5, COQ4, HAUS3, PBX3, PTMA, SLU7, SPATA22, ZEB1

Column: NIHMS1554664-supplement-Sup_DataSet_4.xlsx-GO_ASD_FB-Unnamed_293
Genes (9): ADM, ASIC3, COQ7, DCAF13, DNAAF19, SLC26A1, SYCE3, TAF4B, USP7

Column: NIHMS1554664-supplement-Sup_DataSet_4.xlsx-GO_ASD_FB-Unnamed_294
Genes (10): ARHGAP18, ATP5MG, BOD1L2, CEP131, COMMD6, PSIP1, SLC10A4, SOST, ST14, VDAC1

Column: NIHMS1554664-supplement-Sup_DataSet_4.xlsx-GO_ASD_FB-Unnamed_295
Genes (10): C2CD3, CHEK1, HES4, NDUFV1, NOL6, PDXP, SLC10A6, SLC12A8, SMAD4, TIAM2

Column: NIHMS1554664-supplement-Sup_DataSet_4.xlsx-GO_ASD_FB-Unnamed_296
Genes (10): IGFBP3, MICAL3, MRPL58, RBPJ, RPL10L, SLC26A6, SNCA, SUMO2, TBX6, TPGS1

Column: NIHMS1554664-supplement-Sup_DataSet_4.xlsx-GO_ASD_FB-Unnamed_297
Genes (10): ATP5PD, BMI1, DMRTC2, GLRA3, HAUS5, LCOR, PRPF18, RGS20, SEC24D, SLC10A5

Column: NIHMS1554664-supplement-Sup_DataSet_4.xlsx-GO_ASD_FB-Unnamed_298
Genes (10): CHMP4A, EBAG9, GABRA6, GBX2, MSGN1, NCOR2, SLC5A8, SOD1, STAT3, TSC1

Column: NIHMS1554664-supplement-Sup_DataSet_4.xlsx-GO_ASD_FB-Unnamed_299
Genes (10): ARHGAP39, CHMP1B, DDX21, DNMT3L, EDNRA, GABRB2, GDNF, HDAC2, NDUFS5, SLCO1B3-SLCO1B7

Column: NIHMS1554664-supplement-Sup_DataSet_4.xlsx-GO_ASD_FB-Unnamed_300
Genes (8): AXIN2, AZIN2, BMS1, CENPU, GLRA1, LETM1, TCF4, USP6NL

Column: NIHMS1554664-supplement-Sup_DataSet_4.xlsx-GO_ASD_FB-Unnamed_301
Genes (9): ANO7, ATP5ME, MAEL, ODAD2, RBM46, RGS10, RPUSD2, SLC22A31, TLE1

Column: NIHMS1554664-supplement-Sup_DataSet_4.xlsx-GO_ASD_FB-Unnamed_302
Genes (8): ADCY10, ANXA4, ARFGAP2, ARL13B, MBNL1, NFKBIE, NOLC1, UQCRFS1

Column: NIHMS1554664-supplement-Sup_DataSet_4.xlsx-GO_ASD_FB-Unnamed_303
Genes (8): B3GAT3, C1D, GABRR1, HHEX, MRPL1, OAZ3, PATL1, ZEB2

Column: NIHMS1554664-supplement-Sup_DataSet_4.xlsx-GO_ASD_FB-Unnamed_304
Genes (9): CDC42EP2, DIS3L, FXYD1, HTT, NUP210L, PTPRR, RFNG, SLC22A3, SPNS1

Column: NIHMS1554664-supplement-Sup_DataSet_4.xlsx-GO_ASD_FB-Unnamed_305
Genes (8): ANGPT1, COX7B2, CREB3L4, MIA2, NUDT21, ROBO1, SLC12A9, TEAD4

Column: NIHMS1554664-supplement-Sup_DataSet_4.xlsx-GO_ASD_FB-Unnamed_306
Genes (8): HES5, HOXD12, NDUFA3, NPHP1, RGS18, SLC26A7, SNRPD1, WNT3A

Column: NIHMS1554664-supplement-Sup_DataSet_4.xlsx-GO_ASD_FB-Unnamed_307
Genes (8): DOCK1, EMX2, GABPA, PLIN2, SPAG16, TFDP1, TMEM126A, TSR1

Column: NIHMS1554664-supplement-Sup_DataSet_4.xlsx-GO_ASD_FB-Unnamed_308
Genes (8): DCP1B, IRX1, MAFK, MMP16, NTRK2, RHBDD1, RPSA, TMEM126B

Column: NIHMS1554664-supplement-Sup_DataSet_4.xlsx-GO_ASD_FB-Unnamed_309
Genes (8): ALX3, ASAP2, FANCD2, IRX2, MRPL36, NCOA6, SF1, SLC25A25

Column: NIHMS1554664-supplement-Sup_DataSet_4.xlsx-GO_ASD_FB-Unnamed_310
Genes (8): ATXN2L, DLL1, ETFDH, NODAL, RABGAP1L, SIX2, SLC5A12, TMF1

Column: NIHMS1554664-supplement-Sup_DataSet_4.xlsx-GO_ASD_FB-Unnamed_311
Genes (8): BCL2L1, HOXB9, LDB1, RASGRP3, SLC43A1, SPATA16, SSBP3, USP39

Column: NIHMS1554664-supplement-Sup_DataSet_4.xlsx-GO_ASD_FB-Unnamed_312
Genes (8): CABS1, CD2BP2, DRD2, FZD1, MTOR, RANBP2, SLC25A33, SOSTDC1

Column: NIHMS1554664-supplement-Sup_DataSet_4.xlsx-GO_ASD_FB-Unnamed_313
Genes (8): AFG2A, ASAP1, CCNB2, DNAI2, GATM, NMD3, RORB, SLC22A8

Column: NIHMS1554664-supplement-Sup_DataSet_4.xlsx-GO_ASD_FB-Unnamed_314
Genes (8): ADPRHL1, BPTF, CYCS, MAFB, METTL14, MRPL1, MYO1E, SLC22A9

Column: NIHMS1554664-supplement-Sup_DataSet_4.xlsx-GO_ASD_FB-Unnamed_315
Genes (8): FOXB1, MRPL13, NUP62, ROPN1L, SLC34A2, SLC7A11, SNUPN, THY1

Column: NIHMS1554664-supplement-Sup_DataSet_4.xlsx-GO_ASD_FB-Unnamed_316
Genes (8): ADAMTS16, ANO4, AZIN1, CFAP53, CHCHD1, METTL15, PHB2, WDR19

Column: NIHMS1554664-supplement-Sup_DataSet_4.xlsx-GO_ASD_FB-Unnamed_317
Genes (8): DRD3, HOXC5, MRPL52, RAMAC, RASA2, SKI, SPATA9, ZGLP1

Column: NIHMS1554664-supplement-Sup_DataSet_4.xlsx-GO_ASD_FB-Unnamed_318
Genes (8): COQ2, GNAQ, GRHL3, PA2G4, POMZP3, RARG, SLC25A4, TCP10L

Column: NIHMS1554664-supplement-Sup_DataSet_4.xlsx-GO_ASD_FB-Unnamed_319
Genes (8): CEBPA, DMRT2, GABRA2, MMP16, MRPL57, NPM2, RIOX2, STRA8

Column: NIHMS1554664-supplement-Sup_DataSet_4.xlsx-GO_ASD_FB-Unnamed_320
Genes (8): CDK20, GJA1, HES3, LSM3, MICOS10, PRDM14, PRKDC, WNT9B

Column: NIHMS1554664-supplement-Sup_DataSet_4.xlsx-GO_ASD_FB-Unnamed_321
Genes (7): ANKH, ARHGAP35, GHRL, HOXB2, NR6A1, RPS9, UQCRH

Column: NIHMS1554664-supplement-Sup_DataSet_4.xlsx-GO_ASD_FB-Unnamed_322
Genes (7): ADAR, CNP, NOTCH1, NRG1, PITPNC1, TCAP, TRMT61B

Column: NIHMS1554664-supplement-Sup_DataSet_4.xlsx-GO_ASD_FB-Unnamed_323
Genes (7): AGAP1, ATP5MK, DDIT3, DVL3, EXOSC1, HERC4, SLC16A1

Column: NIHMS1554664-supplement-Sup_DataSet_4.xlsx-GO_ASD_FB-Unnamed_324
Genes (7): CELF1, CHD7, NCF1, PLCD3, SLC25A30, SLC7A7, SMAD2

Column: NIHMS1554664-supplement-Sup_DataSet_4.xlsx-GO_ASD_FB-Unnamed_325
Genes (7): CNBD2, HOXD8, MRPL11, PEF1, PINK1, RSL1D1, SLC26A2

Column: NIHMS1554664-supplement-Sup_DataSet_4.xlsx-GO_ASD_FB-Unnamed_326
Genes (7): APOA2, CLDN17, EXOSC10, NDUFA11, RTTN, VANGL2, VIPAS39

Column: NIHMS1554664-supplement-Sup_DataSet_4.xlsx-GO_ASD_FB-Unnamed_327
Genes (7): ARHGAP27, FLVCR1, FOXC2, MICOS13, POU4F2, RPS21, SLC6A1

Column: NIHMS1554664-supplement-Sup_DataSet_4.xlsx-GO_ASD_FB-Unnamed_328
Genes (7): BASP1, CPT2, EN1, MRM3, MRPS22, RGS12, TIAL1

Column: NIHMS1554664-supplement-Sup_DataSet_4.xlsx-GO_ASD_FB-Unnamed_329
Genes (7): ABR, BOLL, DSCAML1, MSX1, PARL, PTEN, SLC35B2

Column: NIHMS1554664-supplement-Sup_DataSet_4.xlsx-GO_ASD_FB-Unnamed_330
Genes (7): ARHGAP35, DDX4, FZD5, IRX3, RPS7, SLC38A10, UCP3

Column: NIHMS1554664-supplement-Sup_DataSet_4.xlsx-GO_ASD_FB-Unnamed_331
Genes (7): CALM3, CATSPER3, GALNT11, PYGO2, SLC34A2, SMN1, UCP2

Column: NIHMS1554664-supplement-Sup_DataSet_4.xlsx-GO_ASD_FB-Unnamed_332
Genes (7): BCL2L11, ERBB4, ISG20, KALRN, MRPL48, POGLUT1, SLC13A3

Column: NIHMS1554664-supplement-Sup_DataSet_4.xlsx-GO_ASD_FB-Unnamed_333
Genes (7): CLP1, CTNNBIP1, ELF3, MERTK, PLA2G2F, TAOK1, TMEM70

Column: NIHMS1554664-supplement-Sup_DataSet_4.xlsx-GO_ASD_FB-Unnamed_334
Genes (7): APOA2, AURKAIP1, CABYR, DBF4B, IHH, RPL38, TMEM107

Column: NIHMS1554664-supplement-Sup_DataSet_4.xlsx-GO_ASD_FB-Unnamed_335
Genes (7): ASZ1, COX8A, EOMES, HES7, RACGAP1, SV2A, TRMT112

Column: NIHMS1554664-supplement-Sup_DataSet_4.xlsx-GO_ASD_FB-Unnamed_336
Genes (7): BOK, CXADR, DAND5, STC1, TBC1D24, TGFBR2, ZNF622

Column: NIHMS1554664-supplement-Sup_DataSet_4.xlsx-GO_ASD_FB-Unnamed_337
Genes (7): ADAMTS1, CLIC6, DNAJB4, PLD6, PRPF8, SENP2, TYMS

Column: NIHMS1554664-supplement-Sup_DataSet_4.xlsx-GO_ASD_FB-Unnamed_338
Genes (7): CYB5R1, DDX23, DUSP19, IFT122, ODF1, TIMM22, TSHZ1

Column: NIHMS1554664-supplement-Sup_DataSet_4.xlsx-GO_ASD_FB-Unnamed_339
Genes (7): ACE, ALX1, CDC42EP3, INTU, LRGUK, MRPL11, SLC25A22

Column: NIHMS1554664-supplement-Sup_DataSet_4.xlsx-GO_ASD_FB-Unnamed_340
Genes (7): ABCG1, ACAD9, ARHGAP25, ATR, FMN2, GSX2, PITX2

Column: NIHMS1554664-supplement-Sup_DataSet_4.xlsx-GO_ASD_FB-Unnamed_341
Genes (7): CYLC2, HAND2, HOXC9, NDUFAF3, PCOLCE2, SART1, SLC37A1

Column: NIHMS1554664-supplement-Sup_DataSet_4.xlsx-GO_ASD_FB-Unnamed_342
Genes (7): ANO10, CITED2, CXCL1, HOXC10, NDUFV2, RUVBL1, TDRD9

Column: NIHMS1554664-supplement-Sup_DataSet_4.xlsx-GO_ASD_FB-Unnamed_343
Genes (7): GREM2, RACGAP1, RPS27, SHCBP1L, SPDYA, TBXT, TMEM11

Column: NIHMS1554664-supplement-Sup_DataSet_4.xlsx-GO_ASD_FB-Unnamed_344
Genes (7): DTX3L, HEY1, IMP3, KIT, NEUROG1, SLC1A7, SLC25A20

Column: NIHMS1554664-supplement-Sup_DataSet_4.xlsx-GO_ASD_FB-Unnamed_345
Genes (7): BSND, DHFR2, HOXB4, NLRP14, NSUN3, PRKCD, SHH

Column: NIHMS1554664-supplement-Sup_DataSet_4.xlsx-GO_ASD_FB-Unnamed_346
Genes (7): COX5A, EXOSC4, FANCC, PLXNB1, SLC16A14, SOX1, SOX17

Column: NIHMS1554664-supplement-Sup_DataSet_4.xlsx-GO_ASD_FB-Unnamed_347
Genes (7): CDC25C, CYC1, EIF3K, GABRG1, NKX2-5, NOS3, RANBP3L

Column: NIHMS1554664-supplement-Sup_DataSet_4.xlsx-GO_ASD_FB-Unnamed_348
Genes (7): CASP3, CYP11B2, GABRB1, NOG, OSR2, RRS1, SPATA2

Column: NIHMS1554664-supplement-Sup_DataSet_4.xlsx-GO_ASD_FB-Unnamed_349
Genes (7): DEDD, EDC3, FZD6, MRPL14, RICTOR, SLC22A15, TBX1

Column: NIHMS1554664-supplement-Sup_DataSet_4.xlsx-GO_ASD_FB-Unnamed_350
Genes (7): ADORA1, CTHRC1, GDF3, GEMIN4, NPM2, SLC25A42, STXBP5

Column: NIHMS1554664-supplement-Sup_DataSet_4.xlsx-GO_ASD_FB-Unnamed_351
Genes (7): CDX2, HIGD1A, M1AP, NPM1, SLC2A2, TAGAP, WT1

Column: NIHMS1554664-supplement-Sup_DataSet_4.xlsx-GO_ASD_FB-Unnamed_352
Genes (7): CELF3, DACT1, DLC1, FABP1, MRPS11, ROBO2, SLC25A41

Column: NIHMS1554664-supplement-Sup_DataSet_4.xlsx-GO_ASD_FB-Unnamed_353
Genes (7): ACE, ALDH1A1, MRPS23, NR2F2, SLC6A20, SNRPE, TSC1

Column: NIHMS1554664-supplement-Sup_DataSet_4.xlsx-GO_ASD_FB-Unnamed_354
Genes (7): GAPVD1, MRPS11, NOP10, NPR2, PBX1, PRKCD, SALL2

Column: NIHMS1554664-supplement-Sup_DataSet_4.xlsx-GO_ASD_FB-Unnamed_355
Genes (7): E2F7, MRPL41, NRG3, RSPH1, SLC51A, VCP, YBEY

Column: NIHMS1554664-supplement-Sup_DataSet_4.xlsx-GO_ASD_FB-Unnamed_356
Genes (7): ARHGAP12, DDX28, GRM2, HSF2BP, MRPS16, PSMC3, PTCH1

Column: NIHMS1554664-supplement-Sup_DataSet_4.xlsx-GO_ASD_FB-Unnamed_357
Genes (7): AIDA, ARHGAP42, CFAP157, NPY5R, RPL35A, SHMT2, SPINT1

Column: NIHMS1554664-supplement-Sup_DataSet_4.xlsx-GO_ASD_FB-Unnamed_358
Genes (7): ACOX1, FRS2, IFT140, NOLC1, RUVBL2, SERINC5, SLC25A18

Column: NIHMS1554664-supplement-Sup_DataSet_4.xlsx-GO_ASD_FB-Unnamed_359
Genes (7): CLPX, CYP26C1, KLHL10, SF3A3, SLC25A21, SLC6A18, SPIC

Column: NIHMS1554664-supplement-Sup_DataSet_4.xlsx-GO_ASD_FB-Unnamed_360
Genes (7): GREM1, KASH5, SLC25A10, SLC35A1, TMEM100, UTP11, WNT7B

Column: NIHMS1554664-supplement-Sup_DataSet_4.xlsx-GO_ASD_FB-Unnamed_361
Genes (7): MESP2, NKX3-1, RACGAP1, SLC13A4, SMAD3, SMDT1, TBL3

Column: NIHMS1554664-supplement-Sup_DataSet_4.xlsx-GO_ASD_FB-Unnamed_362
Genes (7): CA3, CCDC42, EIF3C, ENDOG, RELN, SFXN4, SGSM1

Column: NIHMS1554664-supplement-Sup_DataSet_4.xlsx-GO_ASD_FB-Unnamed_363
Genes (7): C2CD3, MEIOB, MRPL54, NOC4L, SLC4A2, TBC1D21, XRCC2

Column: NIHMS1554664-supplement-Sup_DataSet_4.xlsx-GO_ASD_FB-Unnamed_364
Genes (7): GPRC5B, NDUFB1, PGAP1, PLPP3, RBPJ, RPS27L, SLC7A13

Column: NIHMS1554664-supplement-Sup_DataSet_4.xlsx-GO_ASD_FB-Unnamed_365
Genes (7): AIFM3, AXIN2, DDX51, HES5, SLC25A32, TBC1D2B, TSSK3

Column: NIHMS1554664-supplement-Sup_DataSet_4.xlsx-GO_ASD_FB-Unnamed_366
Genes (7): COA3, IGF2, ODAD3, PRPF39, SEMA4C, SYK, WNT4

Column: NIHMS1554664-supplement-Sup_DataSet_4.xlsx-GO_ASD_FB-Unnamed_367
Genes (7): ABCA1, HOXC4, SETD4, SHOX2, TBC1D16, TDRD5, UQCR10

Column: NIHMS1554664-supplement-Sup_DataSet_4.xlsx-GO_ASD_FB-Unnamed_368
Genes (7): ASPH, CDC42EP5, INHBB, MAP2K1, NDUFA12, RPS23, SLC16A9

Column: NIHMS1554664-supplement-Sup_DataSet_4.xlsx-GO_ASD_FB-Unnamed_369
Genes (7): ARC, FOLR2, HPGDS, IMMP2L, MAPT, MLST8, SIN3A

Column: NIHMS1554664-supplement-Sup_DataSet_4.xlsx-GO_ASD_FB-Unnamed_370
Genes (7): ARL13B, CCNYL1, DLL1, NDUFA6, RAB4A, SRSF10, VDAC2

Column: NIHMS1554664-supplement-Sup_DataSet_4.xlsx-GO_ASD_FB-Unnamed_371
Genes (7): DNAJC7, FBLL1, LDB1, MRPL30, NPPC, SLC6A5, ZEB2

Column: NIHMS1554664-supplement-Sup_DataSet_4.xlsx-GO_ASD_FB-Unnamed_372
Genes (7): AXIN2, GABRB3, LUZP1, MRPL40, PYGO2, RIPPLY2, RPL14

Column: NIHMS1554664-supplement-Sup_DataSet_4.xlsx-GO_ASD_FB-Unnamed_373
Genes (7): ATP9B, COXFA4L2, NOC2L, PROK2, SFTPB, SOX18, TAPT1

Column: NIHMS1554664-supplement-Sup_DataSet_4.xlsx-GO_ASD_FB-Unnamed_374
Genes (7): GRM5, IHH, MAFB, NDUFA13, RRP7A, SLC38A8, ZFPM2

Column: NIHMS1554664-supplement-Sup_DataSet_4.xlsx-GO_ASD_FB-Unnamed_375
Genes (7): CIP2A, DYNC1H1, IFT54, MAP2K1, PDE2A, SLC27A4, SLC30A1

Column: NIHMS1554664-supplement-Sup_DataSet_4.xlsx-GO_ASD_FB-Unnamed_376
Genes (7): AFAP1L2, BMPR2, C1D, CA4, COX8C, EIF5A2, KRT8

Column: NIHMS1554664-supplement-Sup_DataSet_4.xlsx-GO_ASD_FB-Unnamed_377
Genes (7): ADGRG1, ICA1L, LRRK2, PROCA1, RGS14, RPF2, SIX2

Column: NIHMS1554664-supplement-Sup_DataSet_4.xlsx-GO_ASD_FB-Unnamed_378
Genes (7): COXFA4, HOXB9, NOTO, RPL12, SPDYA, TBC1D10B, TTYH1

Column: NIHMS1554664-supplement-Sup_DataSet_4.xlsx-GO_ASD_FB-Unnamed_379
Genes (7): NOL8, NTF4, SLC25A29, SLC43A2, TANC2, TOR1AIP2, ZNF148

Column: NIHMS1554664-supplement-Sup_DataSet_4.xlsx-GO_ASD_FB-Unnamed_380
Genes (7): BEST1, CRIPTO, HSPB2, JUNB, MAK16, RPL39L, SRC

Column: NIHMS1554664-supplement-Sup_DataSet_4.xlsx-GO_ASD_FB-Unnamed_381
Genes (7): ABCB8, CHD7, LEFTY1, RALGAPB, RPL23A, SFMBT1, SLC3A2

Column: NIHMS1554664-supplement-Sup_DataSet_4.xlsx-GO_ASD_FB-Unnamed_382
Genes (7): DCANP1, KRT19, MRPL21, POC1A, RASA4B, SDAD1, SLC22A11

Column: NIHMS1554664-supplement-Sup_DataSet_4.xlsx-GO_ASD_FB-Unnamed_383
Genes (7): ATAD3A, FOXD1, HMGB2, HOPX, MFSD2A, NUDT16, PRKCE

Column: NIHMS1554664-supplement-Sup_DataSet_4.xlsx-GO_ASD_FB-Unnamed_384
Genes (7): ADAD1, BCL2L1, BDKRB2, CDK5R2, HOXA10, RPL10A, SPG7

Column: NIHMS1554664-supplement-Sup_DataSet_4.xlsx-GO_ASD_FB-Unnamed_385
Genes (7): BPTF, CNOT7, HPGD, MRPL42, PRKDC, RGS19, SERINC2

Column: NIHMS1554664-supplement-Sup_DataSet_4.xlsx-GO_ASD_FB-Unnamed_386
Genes (7): ATXN2, MAL, OPA1, RPS7, SLC20A2, SPINK1, TIFAB

Column: NIHMS1554664-supplement-Sup_DataSet_4.xlsx-GO_ASD_FB-Unnamed_387
Genes (7): COX20, DNAAF4, FOXB1, GDF9, MALT1, SLC16A4, SMN2

Column: NIHMS1554664-supplement-Sup_DataSet_4.xlsx-GO_ASD_FB-Unnamed_388
Genes (7): AHCYL1, CEBPB, EXOSC6, HOXB7, HSD3B1, PTTG1, RASGRP1

Column: NIHMS1554664-supplement-Sup_DataSet_4.xlsx-GO_ASD_FB-Unnamed_389
Genes (6): AGAP5, CA7, HINFP, HSD3B2, PATL2, PGAM2

Column: NIHMS1554664-supplement-Sup_DataSet_4.xlsx-GO_ASD_FB-Unnamed_390
Genes (6): ARNT2, CKS1B, PLA2G4F, RPS28, SOX17, TIMM23B

Column: NIHMS1554664-supplement-Sup_DataSet_4.xlsx-GO_ASD_FB-Unnamed_391
Genes (6): CFL1, DEFB1, GRM5, ISY1, MOB1B, MRPL38

Column: NIHMS1554664-supplement-Sup_DataSet_4.xlsx-GO_ASD_FB-Unnamed_392
Genes (6): AGFG1, HOXC5, PRELID1, SDHD, SUN1, YAE1

Column: NIHMS1554664-supplement-Sup_DataSet_4.xlsx-GO_ASD_FB-Unnamed_393
Genes (6): CCS, MRPL53, NOS3, PWP2, RARG, SLC33A1

Column: NIHMS1554664-supplement-Sup_DataSet_4.xlsx-GO_ASD_FB-Unnamed_394
Genes (6): EIF6, PTAFR, RALGAPA1, SP3, SPAG11B, UQCC3

Column: NIHMS1554664-supplement-Sup_DataSet_4.xlsx-GO_ASD_FB-Unnamed_395
Genes (6): CLIC4, DMRT2, DNAJC19, MRPL20, SH3PXD2B, SLC4A2

Column: NIHMS1554664-supplement-Sup_DataSet_4.xlsx-GO_ASD_FB-Unnamed_396
Genes (6): HES3, NDUFS3, PPAN-P2RY11, RIN1, SLC38A11, WASHC5

Column: NIHMS1554664-supplement-Sup_DataSet_4.xlsx-GO_ASD_FB-Unnamed_397
Genes (6): ARHGAP1, CLIC3, HEG1, MRPL23, PRKACG, UTP14C

Column: NIHMS1554664-supplement-Sup_DataSet_4.xlsx-GO_ASD_FB-Unnamed_398
Genes (5): HOXB2, KDM1B, PHB2, SLC16A5, TBC1D10C

Column: NIHMS1554664-supplement-Sup_DataSet_4.xlsx-GO_ASD_FB-Unnamed_399
Genes (6): A2M, FABP4, MPV17L2, PAM16, STRBP, TCAP

Column: NIHMS1554664-supplement-Sup_DataSet_4.xlsx-GO_ASD_FB-Unnamed_400
Genes (6): CDK5R1, CKMT1A, GLMN, LSM14A, RPL10L, TCAF2

Column: NIHMS1554664-supplement-Sup_DataSet_4.xlsx-GO_ASD_FB-Unnamed_401
Genes (5): FBXW8, PET100, RABEP2, SLC23A1, SOHLH1

Column: NIHMS1554664-supplement-Sup_DataSet_4.xlsx-GO_ASD_FB-Unnamed_402
Genes (6): ARL6IP1, CKMT1B, FMC1-LUC7L2, JUN, METTL3, TRAF6

Column: NIHMS1554664-supplement-Sup_DataSet_4.xlsx-GO_ASD_FB-Unnamed_403
Genes (6): CEP57, GTF2H5, MRPS17, RIC8A, SLC26A5, SMAD2

Column: NIHMS1554664-supplement-Sup_DataSet_4.xlsx-GO_ASD_FB-Unnamed_404
Genes (5): ACAD11, ALS2CL, FOSL1, JAM3, TRIAP1

Column: NIHMS1554664-supplement-Sup_DataSet_4.xlsx-GO_ASD_FB-Unnamed_405
Genes (5): ATP5MF, FOXC2, PLA2G1B, PSAPL1, SPATA19

Column: NIHMS1554664-supplement-Sup_DataSet_4.xlsx-GO_ASD_FB-Unnamed_406
Genes (5): ATP5PO, DPCD, ELMOD2, IRX5, TRH

Column: NIHMS1554664-supplement-Sup_DataSet_4.xlsx-GO_ASD_FB-Unnamed_407
Genes (5): CDC42EP4, LRRC8E, PISD, SOX11, TBATA

Column: NIHMS1554664-supplement-Sup_DataSet_4.xlsx-GO_ASD_FB-Unnamed_408
Genes (5): F2, LRRC8C, MTFP1, SEC24C, SGPL1

Column: NIHMS1554664-supplement-Sup_DataSet_4.xlsx-GO_ASD_FB-Unnamed_409
Genes (5): CATSPER2, DEAF1, LRRC8D, MRPL20, PRKRA

Column: NIHMS1554664-supplement-Sup_DataSet_4.xlsx-GO_ASD_FB-Unnamed_410
Genes (5): DSCAML1, MARF1, MRPL33, NMUR1, PAK2

Column: NIHMS1554664-supplement-Sup_DataSet_4.xlsx-GO_ASD_FB-Unnamed_411
Genes (5): ARHGAP45, GRB2, P2RY6, PLA2G4B, PLK1

Column: NIHMS1554664-supplement-Sup_DataSet_4.xlsx-GO_ASD_FB-Unnamed_412
Genes (5): ANO5, DAOA, MEI1, MRPS6, RIC8A

Column: NIHMS1554664-supplement-Sup_DataSet_4.xlsx-GO_ASD_FB-Unnamed_413
Genes (5): ATP5MGL, GATA2, PLCB1, PRNP, SUN5

Column: NIHMS1554664-supplement-Sup_DataSet_4.xlsx-GO_ASD_FB-Unnamed_414
Genes (5): ALX1, CEBPB, RGS6, SMIM20, TBC1D21

Column: NIHMS1554664-supplement-Sup_DataSet_4.xlsx-GO_ASD_FB-Unnamed_415
Genes (5): FZD2, GPX4, PRODH2, RGS7, STARD5

Column: NIHMS1554664-supplement-Sup_DataSet_4.xlsx-GO_ASD_FB-Unnamed_416
Genes (5): C2CD2L, GAS6, HOXC9, KLHL26, LYN

Column: NIHMS1554664-supplement-Sup_DataSet_4.xlsx-GO_ASD_FB-Unnamed_418
Genes (5): ADAP2, AXL, MPV17L2, PHLDA2, SLC22A13

Column: NIHMS1554664-supplement-Sup_DataSet_4.xlsx-GO_ASD_FB-Unnamed_422
Genes (5): ING2, NDUFC2-KCTD14, NKX2-5, PITPNA, RASA3

Column: NIHMS1554664-supplement-Sup_DataSet_4.xlsx-GO_ASD_FB-Unnamed_423
Genes (5): ADAM29, ARHGAP30, MRPL46, NOG, SLC16A11

Column: NIHMS1554664-supplement-Sup_DataSet_4.xlsx-GO_ASD_FB-Unnamed_425
Genes (5): ANKRD49, BCR, GDF3, MRPL12, SLC26A9

Column: NIHMS1554664-supplement-Sup_DataSet_4.xlsx-GO_ASD_FB-Unnamed_427
Genes (5): AGAP4, ELSPBP1, JAG2, LEP, NDUFA7

Column: NIHMS1554664-supplement-Sup_DataSet_4.xlsx-GO_ASD_AB-intersection
Genes (159): ABCA7, ABCB4, ABCC8, ACACB, ACADVL, ACOT8, ACVR2B, AGK, AGPS, AKAP8L, ALDH18A1, ALS2, ANGEL1, AP2B1, AP3D1, ASNS, ATP1A2, ATP8B1, BAD, BAIAP2L1, CA11, CACNG3, CASP8, CBFA2T2, CD38, CD6, CD74, CD79B, CDC14B, CFH, CFLAR, CFTR, CHPF2, CHRND, CLDN11, CNOT4, COPZ2, CPS1, CTTN, DHX29, DNM2, DVL2, ELAC2, ENPP4, ERBB3, FBXL3, FBXW7, FCGR2B, FGFR2, FGR, FOXJ2, FSCN1, FYN, GABRA1, GCLC, GDE1, GPRC5A, GSK3A, GSK3B, GTF2IRD1, GUCA1A, HDAC4, HGF, HHATL, HSPA5, IFT88, INPP4A, IPCEF1, ISL1, ITGAL, JARID2, JMJD6, KDM1A, KMT2E, KRIT1, LAG3, LGALS14, LIG3, LIMA1, LIMCH1, LPXN, LUC7L, LXN, MAD1L1, MAP4, MAPK8IP2, MCUB, MEGF8, MEOX1, METTL1, MLXIPL, MTMR9, MUSK, MVP, NDUFAB1, NEDD4L, NEO1, NFYA, NME8, NOP58, NOS2, NRP1, NRXN3, ORC1, PAFAH1B1, PAX6, PFKP, PGS1, PHLPP2, PLA2G10, PLXNA2, POMT2, PON1, PPP5C, PRKAR2B, PRPF31, PSEN1, PTBP1, PTN, PTPN23, PTPN3, RAD51, RBM5, RC3H2, REV3L, RFC2, RHOA, RNF216, ROCK1, RORA, SAMD4A, SART3, SEC62, SEMA3G, SLC25A13, SLC44A2, SLC7A2, SNAI2, SPAG9, SPAST, SPCS1, SRF, ST6GALNAC1, STARD3NL, TAC1, TACC3, TBXA2R, TFAP2B, TMEM38B, TNKS, TP53BP1, UPF1, UPP2, VASH1, VIM, WAPL, WNT16, YTHDC2, ZC3H3

Column: NIHMS1554664-supplement-Sup_DataSet_4.xlsx-GO_ASD_AB-Unnamed_10
Genes (201): ABCB4, ABCC8, ABL1, ACACB, ACOT13, ACVR1, ACVR2B, ADAM22, ADIPOR2, AGK, AKAP8L, ALS2, ANGPT4, ARL3, ARSB, ASNS, ASPM, ATP1A2, ATP2B4, ATP9A, AURKA, BAD, BAIAP2L1, BAIAP3, BAX, BLK, C12orf57, C8B, CA12, CACNA1A, CACNG3, CAPG, CAPN3, CD209, CD4, CD40, CD6, CD74, CDC45, CECR2, CFTR, CHRNB2, CNGB1, CPS1, CRLF1, CRLS1, CROT, CSK, CUL1, CUL3, DAPK2, DGAT2, DHODH, DHX33, DNAH9, E2F2, EDN1, EED, EIF2B3, EIF5, ENG, ENO3, ERCC1, EYA1, FBXW7, FGFR1, FKBP4, FOXP1, FZR1, GAB2, GABRP, GCFC2, GCLC, GDE1, GGA1, GNB5, GPRC5A, GRB10, GSK3B, GSTZ1, GTF2IRD1, HBQ1, HCFC2, HDAC4, IFT80, IGF1, IL23A, INPP4A, ISL1, ITIH4, JARID2, KCNT1, KIF23, KITLG, KMT2E, LHX5, LIMCH1, MACROH2A1, MAD1L1, MANBA, MAP2, MAP4, MAPK8IP2, MASP2, MATR3, MEF2C, MEIOC, MLXIPL, MOCOS, MUSK, MYLIP, MYLK, MYO9B, NDUFS1, NEDD4, NEDD4L, NEK4, NFKBIA, NISCH, NLRP2, NOS2, NRP1, NRP2, NRXN2, NRXN3, NSF, NUAK1, OAT, OGFOD1, OPRK1, OSBPL5, PAFAH1B1, PAX6, PDE4A, PGLYRP1, PHF23, PIK3CB, PKM, PLA2G10, PLA2G3, PLXND1, PNPLA6, PRKAR2B, PRKCQ, PTPN21, PTPN3, RBM5, REV3L, RFC2, RHOA, RNF10, RNF14, ROCK1, RUNX3, SARM1, SCN2A, SCP2, SIRT2, SLC12A2, SLC22A3, SLC25A13, SLC25A24, SLC7A2, SNAI2, SNRPA, SP100, SPAST, SPCS1, SPO11, SQLE, SREBF1, SRF, SRP9, SS18L2, SSH1, STAP1, STK10, STRA6, STRADB, TAC1, TACC3, TBX21, TBXA2R, TGFB2, TGM1, THUMPD3, TP53BP1, TRAM2, TRAPPC6A, U2AF2, UBE2D3, UGDH, UPF1, UQCRC1, VASH1, VIM, XPO1, ZC3H3, ZDHHC6, ZNF106, ZNF423

Column: NIHMS1554664-supplement-Sup_DataSet_4.xlsx-GO_ASD_AB-Unnamed_11
Genes (226): ABCB4, ABHD5, ABI1, ABL1, ACVR1, ACVR2A, ADAM22, ALX4, ANAPC4, ANO1, AP1B1, ARG2, ARHGAP33, ARID4A, ARL3, ATP11B, ATP1A2, ATP2B4, ATP6V0A1, ATP9A, ATXN1, ATXN3, AURKA, BAX, BIRC3, BMP7, BTBD1, CACNA1A, CACNA2D2, CACNG3, CACNG4, CACNG5, CAPN1, CAPN3, CASP8, CCNE1, CD4, CD74, CD9, CDC20, CDC45, CDC50A, CDK11A, CFLAR, CMTM3, CNGB1, CNN2, COX10, CPS1, CPSF6, CSK, CTDP1, CUL3, CYFIP2, CYLD, CYP26B1, DAB2IP, DAO, DLG1, DMC1, DNAH1, DNM2, DRD4, DTNBP1, E2F1, EGR2, EIF3B, EIF3L, ENO1, EPHB2, EYA1, F7, FBL, FBXW7, FCGR2B, FDFT1, FERRY3, FGFR2, FKBP8, FOXP1, GAB2, GABRA4, GCFC2, GCLM, GFAP, GLI1, GLS2, GNPAT, GNPTG, GOLPH3, GTPBP1, HACD3, HADHA, HBZ, HCK, HDAC4, HHAT, HOMER3, HSPA5, HTR3A, IBTK, IFT25, IFT88, IGF1, IMPDH1, ISL1, ITGA3, ITGAL, ITIH1, JAG1, JARID2, KARS1, KDM1A, KIF18B, LCP2, LEF1, LHX3, LIG3, LIMA1, LTF, LUC7L, MAP2K5, MAPK8IP2, MEF2C, MGLL, MKS1, MOCOS, MYH9, MYOC, NFKB1, NICN1, NOS1, NOS2, NPC2, NRP2, NSMAF, NUAK1, OSBPL5, P3H2, PABPC1, PAF1, PAFAH1B1, PARK7, PAX6, PFKFB4, PHF7, PI4K2B, PICALM, PKD1, PLA2G3, PLA2G4C, PLXND1, PRKAR1A, PRKCQ, PRKCZ, PTN, PTPN18, PUS7, RAB21, RANBP3, RANBP9, RAPGEF3, RBBP5, RBL1, RC3H2, RDH11, RFC2, RGCC, RHEB, RHOA, RNF126, ROCK1, RORA, RPS3, RPS3A, SCFD1, SEMA3A, SESN1, SF3B2, SIRT4, SLC22A16, SLC22A3, SLC25A20, SLC30A9, SLC4A7, SLC7A5, SLC8B1, SMAD7, SMARCD3, SNAI2, SNAP23, SNX11, SPAG9, SPAST, SPHK2, SPRTN, SRF, SRI, SRP9, ST3GAL3, STRADB, STXBP3, SUDS3, TAC1, TACC3, TBPL1, TFAP2B, TFB1M, TGFB2, TGM5, THUMPD2, TPR, TRAK2, TRPM3, TSG101, TUSC2, TYMP, UBE2S, UBR2, UFD1, UFL1, UPP2, USP10, VTA1, ZC3H3, ZMYND8
